Gene lists read by software from the paper's tables and supplementary files (Rummagene). Names were converted to human gene symbols, whatever the organism studied; row order is not kept.

Genes (7): CCNB1, CTSL, EZH2, FKBP1A, PRKDC, PSEN1, SLC6A3
Column: dddt-19-2897.nxml-Table_4-Symbol

Paper: PMC12007511
